Paper: PMC11293145
Gene lists read by software from the paper's tables and supplementary files (Rummagene). Names were converted to human gene symbols, whatever the organism studied; row order is not kept.

Column: 12885_2024_Article_12675.nxml-Table_1-Immune_cell
Genes (15): CCR7, CD1C, CD79A, CD8B, HLA-DPA1, HLA-DQB1, HLA-DRA, IRF5, ITGAM, ITGAX, MARCO, MS4A4A, NRP1, PTGS2, VSIG4
